Paper: PMC3766266 (part 76 of 105)
Gene lists read by software from the paper's tables and supplementary files (Rummagene). Names were converted to human gene symbols, whatever the organism studied; row order is not kept.

Column: 1476-4598-12-70-S6.xlsx-c2_all_v3_1_symbols_7ARACNE_FAe-Unnamed_254
Genes (385): ABCB9, ABCC11, ACADM, ACSL4, ADAMTSL5, ADCY7, ADD3, ADH5, ADM, AEBP1, AIF1, ALDOB, ALPL, ALX4, ANGPT1, ANKRD18B, AQP5, ARHGAP32, ARHGEF1, ASH1L, ATP5MC1, ATP5MC2, B3GNT2, BAK1, BASP1, BMP7, BPTF, C19orf25, C1S, C5orf22, CA13, CALCOCO1, CALM2, CAMK2B, CAND2, CAPN15, CASP1, CBX1, CCL5, CCN2, CD80, CDC14A, CDC20, CDC42EP4, CDV3, CEBPA, CEBPD, CEMIP, CEP57, CFAP299, CHCHD5, CHN2, CHST2, CLN8, CLSPN, CNOT7, COL9A3, COPS5, CRKL, CRX, CSE1L, CSF1R, CTBS, CX3CL1, CXCL1, CYSRT1, DCPS, DENND1B, DEPDC1B, DIPK2A, DNAI1, DRC11, DTX3L, EAF2, EARS2, ECI1, EDN1, EID1, EIF2AK4, EIF2B4, EIF3M, EML1, ENOPH1, EPDR1, EPS8, ERAP1, ERFE, ETV5, FAM131B, FAM217B, FAM241A, FAM91A1, FANCI, FERMT2, FGFBP2, FKBP4, FLNA, FLT4, FOXL1, FZD7, GABRE, GALR1, GART, GBX2, GDPD3, GH2, GHR, GJB2, GLDC, GLRX, GLT8D2, GM2A, GNGT2, GPATCH2, GRIK4, GSTM5, GTF2H3, GZMK, H4C1, HBEGF, HNRNPA2B1, HOOK1, HOXB7, HPS4, HSD17B4, HSPE1, HYAL2, ID2, IFRD1, IFT27, IFT88, IGFLR1, IKZF1, IL12B, IL1R1, IL21R, IL6, ILRUN, IRF2, ITGA4, ITM2B, JAG2, JTB, JUP, KANK2, KAZALD1, KCNAB2, KCNQ4, KCNS1, KLC1, KLHL8, KLHL9, KLK2, KPNA2, KPNB1, KRI1, KRT14, KRT72, KRTAP2-2, LAMA4, LAMB2, LAMC1, LAMP5, LAT2, LCN2, LGALS9, LHFPL2, LIMA1, LIN28B, LNX1, LOC728392, LPCAT1, LRCH3, LRRC15, LRRC32, LUM, MACF1, MAD2L1, MAL, MAN1A2, MAP4K4, MAP6, MAPK12, MCAM, MDK, MFAP3L, MFRP, MINDY1, MINK1, MLLT3, MMD, MNDA, MPP3, MR1, MRPL58, MRPS12, MRPS34, MSRB2, MSX2, MT1A, MYL12B, MYO10, MYO5C, N4BP2L2, NAPSA, NCAPD2, NCAPG, NDUFA1, NDUFAF1, NDUFV2, NEK7, NEMP1, NEU1, NFKBIZ, NIBAN1, NKX2-2, NMRK1, NNT, NR3C2, NRG4, NSD2, NUMA1, NUP62, OAS3, OASL, OBSL1, ODC1, OR1K1, OR2B3, OR52B6, OR5L2, OSCP1, OTUD7B, PAPSS2, PARP12, PARVA, PDE3A, PDE4B, PDLIM1, PDLIM2, PDRG1, PEBP1, PEX11A, PEX3, PFN2, PGD, PHACTR3, PHGDH, PHLDB2, PHLPP1, PHYH, PIGC, PIM1, PKD2, PLAUR, PLEKHA5, PLK1, PLK5, PLN, POF1B, POLD4, POLR3G, PPFIA3, PPIA, PREP, PRKRIP1, PRMT6, PRNP, PRP4K, PSMA3, PSMB4, PSMB8, PTP4A2, PTPN12, PUF60, PUS10, RAB11FIP3, RAB13, RALBP1, RB1CC1, RBCK1, RBL2, RBMS1, RBPMS, RHOB, RIPK2, RIPK4, RMND1, RNASE1, RNF19B, RNF4, RNF5, ROBO1, RPL3, RPS21, RPS6KA1, RRAGD, RUNDC3A, RUNX3, RYBP, S100A13, S100A2, S100A9, S100P, SCEL, SCHIP1, SCUBE1, SEPTIN9, SERINC1, SERPINB2, SETD3, SETDB1, SETDB2, SH3BGRL3, SHROOM3, SIX2, SLC16A1, SLC17A6, SLC25A12, SLC25A51, SLC35E3, SLC4A3, SLC50A1, SLC8B1, SLITRK6, SLK, SNX6, SORCS2, SPART, SPATC1L, SPTB, SPTBN1, SRGAP3, SRSF5, ST18, STAT4, STX12, SUPV3L1, SYNPO2L, TAF9, TAF9B, TAOK3, TBC1D17, TBX18, TBX21, TENT5B, TESC, TFDP1, TG, TGFA, TGFBR2, TIMM9, TLR6, TM9SF3, TM9SF4, TMEM97, TP53TG5, TRIM25, TRPS1, TSPAN9, TST, TTC13, TUBG2, UNC5CL, URI1, USP1, UTP11, VCL, VKORC1, VPS37B, VWDE, WEE1, WFS1, WNT5A, XRCC1, ZBED1, ZNF106, ZNF180, ZNF282, ZNF343, ZNF511, ZNF574, ZNF780B, ZNF827, ZSCAN26

Column: 1476-4598-12-70-S6.xlsx-c2_all_v3_1_symbols_7ARACNE_FAe-Unnamed_255
Genes (381): ABAT, ACADS, ACO1, ACTG1, ADAR, ADGRG1, AGTPBP1, AHNAK, AKAP9, APBA3, ARFGAP3, ARHGAP19, ARNT2, ASL, ASNSD1, ASXL1, ATG13, ATP1B1, ATP1B3, AVEN, AZGP1, BAIAP2L1, BASP1, BCAS2, BCL9L, BICD1, BIRC5, BNIP2, BST1, BYSL, C1D, C9orf152, CAMK2D, CAMTA1, CASP2, CASP3, CASP4, CCDC85B, CCDC92, CCND1, CCNE1, CCNG1, CCNH, CCNI, CCSER2, CD34, CD55, CD79B, CDH11, CDK2AP2, CEBPZ, CENPQ, CEPT1, CH25H, CHAF1A, CHPT1, CHRNB1, CLASP1, CLCA1, CLCA2, CLCN3, CLDN6, CNTRL, COL25A1, COL8A2, CORO1A, CRAMP1, CRIM1, CSDE1, CSF1, CTSV, CXCL12, CXCR4, CYBC1, DDAH1, DDRGK1, DDX21, DEF6, DGAT2, DLG5, DNAJB14, DNAJC19, DOCK8, DOCK9, DRC8, DUOX1, DVL1, E2F3, EARS2, ECE1, EDN2, EFEMP1, EGR2, EIF5B, EMB, ENKD1, EPB41L3, ERG, ETFB, EXT1, F11, FADD, FAM163B, FAM89A, FCHSD2, FGFR1OP2, FH, FLRT2, FLYWCH1, FUT8, FYN, FZD1, GADD45B, GALNT14, GATA6, GHR, GLRA3, GNAI3, GNE, GNG12, GPC1, GPHN, GPR135, GPS1, GRB10, GSTO1, H2AX, H2BC9, HAGH, HDAC11, HDAC3, HDAC4, HDLBP, HESX1, HIBADH, HMGB1, HMGB2, HNRNPA2B1, HNRNPAB, HOMER2, HSD17B10, HSPA14, HSPA9, IDH3A, IFNK, IFNL3, IGF1, IGFBP4, IL4R, ITPRIP, JAG1, KAT8, KAZN, KCNC4, KCNK2, KCNMA1, KCNQ5, KHNYN, KIF17, KLF10, KLHL41, KRTAP1-1, LAMA2, LAMB3, LAT, LCTL, LMNB1, LMX1A, LOC391322, LSP1, LTBP3, LZTFL1, MAGEA11, MAGEB6, MAT2A, MCEE, MCL1, MCMBP, MCOLN2, MEF2D, MFAP5, MIB1, MID1, MIOS, MLYCD, MMUT, MOB3B, MRPL44, MT-ND4, MTDH, MTHFD1, MVP, MXRA5, MYBL1, MYCN, MYRF, NCF2, NDC80, NDEL1, NECAB1, NEMF, NFIC, NFKB2, NLK, NLRP1, NME1, NMRK2, NOL6, NONO, NPM1, NPM2, NR4A1, NSMF, NUP107, NUP98, NUPR1, ODAD1, OGA, OR1C1, OR2A5, OR52N4, OR56B4, OR5K1, P2RY8, P3H1, PANK3, PAPPA, PAQR3, PCDH8, PCED1A, PCSK1, PDE3B, PDGFC, PDIA4, PEX3, PHB1, PHF20, PIGP, PIK3C2A, PIK3CA, PIK3R1, PLAAT4, PLAG1, PLD5, PLD6, PLEC, PMAIP1, PODXL, PPIF, PPP1R12A, PPP1R14B, PPP4C, PRDM16, PRR3, PSMB5, PTCD2, PTGDS, PTGER3, PUM1, PXDN, RAC3, RAD51C, RALY, RAPGEF2, RAPGEF4, RBBP4, RBMS1, RBMXL1, RBPJ, RBPMS, RCAN1, RDH11, REEP6, RESF1, RFC5, RMC1, RNASE6, ROBO2, ROPN1L, RPL27, RPL3L, RPS15A, RPS6, RYBP, S100A8, SAR1B, SAV1, SAXO6, SCHIP1, SDCBP, SDF2, SERINC1, SERPINE2, SERPING1, SESN2, SGPP1, SHE, SIRT2, SLC18A2, SLC25A3, SLC2A12, SLC30A7, SLC35E4, SLC52A3, SLC6A7, SMARCC1, SNRNP25, SNRPA1, SNUPN, SOCS2, SOD2, SOX5, SPECC1L, SPTBN5, SRPK2, SSH1, ST3GAL4, ST3GAL5, STEAP4, SUV39H1, SYNE3, SYT2, TAX1BP1, TCF25, TERT, TESC, THBS1, TIMM17B, TIMP4, TM9SF3, TMCO1, TMEM140, TMEM216, TMEM223, TMEM54, TMSB15A, TNFRSF1B, TNNT1, TNNT2, TOR4A, TP53AIP1, TPI1, TRA2A, TRAF1, TRIM24, TROAP, TRPC6, TRPC7, TSLP, TTC39A, TTC9, TTF2, TUBE1, TWF1, TXLNB, TXNL1, TYMS, UBAP1, UBE2B, UBE2G2, UCP1, UPF3B, VBP1, VCF2, WDR13, WDR91, WDR93, WIPF1, WT1, XPO1, XYLT1, YARS1, YARS2, ZBTB7B, ZC3H7A, ZFP41, ZNF184, ZNF334, ZNF394, ZNF507, ZXDC

Column: 1476-4598-12-70-S6.xlsx-c2_all_v3_1_symbols_7ARACNE_FAe-Unnamed_256
Genes (380): AASDHPPT, ACAA2, ACAD11, ACBD3, ACOX2, ACRV1, ACTR10, ACVR2B, ADAM19, ADGRL4, AGA, AGAP3, AHSA1, AKR1D1, ALDH18A1, ALDH9A1, AMZ2, ANKRD9, ANXA1, ANXA2, APLP1, AQP3, ARL4C, ASAP1, ASPA, ATF7, ATG13, ATP2C1, ATP5IF1, ATP6V0B, ATP6V0D1, ATP6V0E1, AURKB, BAHCC1, BAZ1B, BBS7, BCKDHB, BET1, BIRC6, BMPR1A, BORCS6, BRI3BP, BTG3, C11orf42, C9orf152, CABP7, CARMIL1, CASKIN2, CASP4, CASP7, CCND3, CDIN1, CDV3, CELA1, CFAP251, CGRRF1, CHRNB1, CKAP2, CLIP2, CLMB, CNIH4, CNOT2, COL10A1, COL13A1, COL18A1, COPZ2, COX6B2, COXFA4L3, CPN1, CRABP2, CREB3L1, CREG1, CRTAM, CRTC3, CSN3, CSRP2, CST1, CSTA, CTCF, CTPS1, CTSB, CX3CL1, CXCL16, CYP2A13, DBI, DENND1C, DENND3, DGKE, DKK3, DMXL2, DNASE2B, DUSP1, DUSP2, EFEMP1, EHD3, ELMO1, ELOVL5, EMC2, EPHA1, ETF1, ETV7, EWSR1, EXOC4, EYA4, FABP4, FAM174B, FAM20A, FASTKD1, FBXL18, FBXO11, FBXO22, FBXO9, FEN1, FEZ1, FGF1, FIGNL1, FILIP1, FIP1L1, FKBP10, FN1, FOXN4, FRAS1, GAA, GART, GATA6, GBP1, GCG, GCLM, GCSH, GDPD5, GHR, GOLGA7B, GPX5, GRK2, GSTM4, H2AZ2, HAUS5, HCCS, HEMK1, HES1, HILPDA, HIP1R, HMGB1, HMGN4, HOXA3, HSPA9, HYAL2, ID3, IDH3G, IDI1, IER3, IFI44L, IFIT3, IFNL1, IGLL1, IL36A, IL6, INSR, ISLR, ISOC1, ITPKB, JRK, KAZN, KCNJ11, KCTD10, KIF14, KIF15, KLF9, KLHL20, KNOP1, KRTCAP2, LAMC2, LARP4, LCOR, LRP2BP, LRRC46, LSS, LTB4R2, MACIR, MAFF, MARCKSL1, MAX, MBOAT2, MBTPS2, MED16, MGMT, MMS19, MND1, MPZL2, MRPL13, MRPS18A, MSLN, MT1F, MTHFD1L, MVP, MXRA8, NAGA, NANS, NAT8, NBPF14, NECTIN2, NEUROG2, NFIL3, NFYA, NIPBL, NKRF, NOPCHAP1, NPIPB15, NPLOC4, NTF4, NUDT1, NUP43, NUP62, NUP93, NXT1, ODAD2, OR1A2, OR2A7, OS9, OSTF1, OVOL2, P3H2, PADI4, PDCL, PDE1A, PDE1B, PDE6A, PER1, PFKM, PFN2, PGAP1, PHLDB2, PI3, PIAS1, PIK3C2B, PIK3CB, PKIB, PKIG, PKP1, PLA2G5, PLCE1, PLEK2, PLEKHA1, PLOD2, PLXNB3, PMS1, PNP, POFUT2, POLD2, POLI, PPP1R13L, PPP1R16B, PPP2R5B, PRKCE, PRKD2, PRMT3, PROS1, PRSS2, PRSS8, PSMB6, PSMG1, PTCD3, PTGS2, PTH2R, PTPN12, R3HDM1, RAB6A, RANGAP1, RANGRF, RASA4, RASSF2, RB1, RBBP8, RFC2, RGS17, RHOA, RNASE6, RNF128, RNF145, ROCK1, RPL4, RPL6, RPS24, RPS27, RYBP, SASH1, SASS6, SBF1, SCEL, SCG2, SEMA6D, SERTAD2, SET, SETD7, SFXN3, SHARPIN, SIRT5, SLC19A1, SLC27A4, SLC35F1, SLC44A2, SLC6A5, SLIT2, SMOC1, SMTN, SNRPB, SOX11, SP110, SP7, SPIB, SQSTM1, SRI, SRP19, SSBP1, SST, STAMBP, STAT5A, STEAP1, STX16, SYN3, SYNGR1, TAF4B, TANK, TBC1D9, TCP1, TEK, TGFB3, TGFBR2, TGM2, TLCD2, TLR1, TM4SF1, TM7SF2, TMCC2, TMED10, TMEM135, TMEM156, TMEM201, TMEM39B, TNFAIP3, TNFRSF19, TNFSF13, TNPO1, TNS3, TOMM70, TPX2, TRA2A, TRAP1, TRAPPC1, TRIM54, TRIP4, TRIT1, TRPM1, TTLL4, TUBB4B, TUBB6, TWSG1, TXLNG, TXNDC9, UGCG, UPF3A, UPK2, UQCRC1, USP46, USP9X, VAMP4, VAPB, VKORC1, WNT3A, XDH, XIAP, YAP1, YTHDC2, YWHAE, YWHAG, ZBTB4, ZFTA, ZNF117, ZNF189, ZNF2

Column: 1476-4598-12-70-S6.xlsx-c2_all_v3_1_symbols_7ARACNE_FAe-Unnamed_257
Genes (384): ABCC8, ABLIM3, ACAA2, ACAD8, ACADSB, ACADVL, ACKR3, ACOX1, ACOX3, ACTA2, ADAMDEC1, ADARB2, ADH6, ADH7, AKIRIN1, AKIRIN2, ALDH18A1, ALDH3A2, ANAPC10, ANKRD55, ANP32E, ANXA7, APOF, ARHGAP11A, ARHGAP29, ARHGAP6, ARHGEF1, ARMC1, ATF3, ATP1B3, ATP5MF, B2M, B3GALT5, B3GAT3, B4GALT1, BBIP1, BCL2L2, BID, BOD1L1, BTRC, CALB2, CALCR, CALCRL, CALHM2, CAPZA2, CASP1, CASP8, CAT, CATSPER1, CBX5, CCKBR, CCL28, CCNA2, CCND1, CD46, CD55, CD69, CDCA7, CDK14, CDK16, CDK2, CDON, CFB, CHPT1, CHRNB2, CIDEA, CLEC10A, CNIH4, CNOT7, CRIM1, CRYZ, CSNK2A1, CSTF3, CTC1, CTR9, CTSS, CYBB, CYP3A5, DCLK3, DDB2, DDR1, DDX41, DENND2B, DGUOK, DHRS1, DKK3, DMRTC1, DMXL2, DNAJA4, DNAJC7, DNMT3A, DTX4, DUSP14, DUSP3, DUSP5, EBAG9, ECT2, EFNA5, EFTUD2, EGLN3, EGR2, EIF3A, EIF4EBP1, ELOVL6, EN2, ENDOD1, ENO1, ENPP1, EPCAM, EPS8L2, ETAA1, EVC2, F3, FAM216A, FCER2, FEM1B, FERMT1, FGF2, FGGY, FKBP11, FOXD3, FOXN3, FRY, FXN, G0S2, GADD45B, GBP1, GBP2, GCGR, GGCT, GLUD1, GNG2, GREB1, GSS, HACD1, HCAR3, HCRTR1, HDAC2, HDAC9, HLA-DQA1, HMGB2, HMGN4, HPS1, HTATSF1, ICAM2, IFRD2, IL1B, IL1R1, IL6R, IQCF6, IRS4, ITGB1, ITGB8, ITIH2, JKAMP, KCNK16, KDR, KIAA0232, KIF14, KIF17, KRT13, KRT19, LAMA3, LANCL2, LIME1, LOXL1, LPXN, LRP10, LRP1B, LRR1, LRRC37A3, LRRCC1, MACIR, MACO1, MAGEA9, MAP1LC3B, MAP3K6, MAPK9, MAPKAPK3, MAPRE2, MAVS, MCC, MCM6, MED24, MFHAS1, MIS18BP1, MKI67, MKNK2, MMAA, MMD, MMP10, MOK, MRPS18B, MRPS27, MRPS28, MT1G, MTF1, MTR, MYBL2, MYCT1, MYL12A, MYO10, MYO1D, MYOF, NAT1, NCAPH, NCOA3, NDC80, NEFL, NEK6, NFASC, NINJ1, NOLC1, NOP56, NOSIP, NPM3, NR3C1, NUP58, NUP62CL, NXT1, NXT2, OR10H3, OR2F1, OR51T1, OR52E8, ORAI2, PAK1, PDE6G, PDP2, PECAM1, PGM2L1, PGPEP1, PIK3C2G, PIK3CD, PIP5K1A, PITPNM2, PIWIL4, PKM, PLBD1, PLPP3, PMPCA, POLR2F, POLR3D, PPDPFL, PPIC, PPP4R3B, PRC1, PRKAR2B, PRKCA, PRKG1, PRMT2IP, PRMT5, PRPF4, PSAT1, PSMB5, PSMG1, PSTPIP1, PTK2, PTP4A3, PTPRZ1, QKI, RAB7A, RABEPK, RABGAP1, RABGGTB, RAD51, RALBP1, RAPGEF5, RBM7, RBPMS2, REG1A, RELL1, RFC3, RGS1, RIBC1, RNF121, RNF167, RNGTT, RPA2, RPL29, RPL5, RPN1, RPS6KA1, RTP4, SAMSN1, SAP30, SARM1, SCD, SCML1, SDHB, SELENOW, SENP2, SEPTIN9, SERPIND1, SEZ6, SHCBP1, SIAH2, SIL1, SLA, SLC12A9, SLC27A2, SLC28A1, SLC28A3, SLC34A2, SLC35F6, SLC39A10, SLC47A1, SLC6A8, SLFN5, SMIM23, SNRPB, SNRPB2, SOD3, SOS2, SP8, SPATA2L, SPATS2L, SPIN1, SPP1, SPTB, SRGAP2, SRPRB, SSTR1, ST3GAL2, ST6GALNAC4, STK25, STX3, SWAP70, SYNPO2, TAF8, TEAD4, TERF2IP, THBS1, THBS2, TM2D1, TMED10, TMED2, TMED4, TMEM168, TMEM186, TMEM208, TNC, TNFAIP3, TNFRSF21, TNS1, TPST1, TRAK2, TREM1, TRIB1, TRIP13, TUBB3, TUBGCP4, TUT1, TWIST1, TXNRD1, UBE2K, UBE2S, UFSP2, UNC13B, USP32, UST, UTRN, VDR, WDR3, WHR1, WLS, WNT2, WWC1, WWOX, XKR8, XPR1, YAF2, YWHAG, ZBED5, ZC3H12A, ZFP36, ZKSCAN8, ZMAT3, ZNF296, ZNF395, ZNF544, ZNF652, ZNF827, ZWILCH

Column: 1476-4598-12-70-S6.xlsx-c2_all_v3_1_symbols_7ARACNE_FAe-Unnamed_258
Genes (379): AATF, ABCA3, ABCA8, ABCF3, ABCG2, ACAP3, ACRBP, ACTC1, ACTR6, ADAMTS5, ADAP2, ADTRP, AGO2, AKR1E2, ALDH6A1, ALMS1, ALOX5AP, AMDHD2, ANKS6, ANP32B, ANTXR2, AP1AR, AP2S1, APIP, ARHGAP17, ARHGAP19, ARHGEF7, ARNT2, ARPC2, ASB13, ATF6, ATN1, ATOH8, ATP11A, ATP13A2, ATP6V0E1, BIRC3, BLK, BMP4, BPNT1, BTC, BTF3, C11orf21, C19orf33, C19orf47, C21orf91, C3orf62, C5orf24, C7orf57, CACNA1A, CALB1, CAMLG, CAMSAP1, CBR3, CCDC92, CD3D, CD81, CD8A, CD93, CDC37L1, CDH11, CDK2, CDK6, CDX1, CEACAM7, CEBPB, CENPU, CHRNB3, CHST11, CLEC4M, CMTM6, COA1, COBL, COL14A1, COL6A2, COLGALT1, COQ5, COX7A2, CPE, CPNE3, CRB3, CRCP, CRP, CTAG1A, CTSE, CXCL5, CYP27B1, CYP2A6, CYP2J2, CYP2R1, CYP51A1, DCAF1, DCXR, DDX25, DDX60, DGKB, DLG5, DMXL1, DNAJC3, DNALI1, DNASE2, DSC2, DYNLL1, E2F5, EAF1, EBF3, ECM2, ECRG4, EEA1, EGFR, EIF3B, EIF3F, EIF4E, ELN, ELOC, ELOVL7, ENKD1, EPHA2, EPS8, ERH, FABP5, FAS, FASTK, FAT4, FBLL1, FBN1, FDX1, FHIP1B, FKBP5, FLRT2, FOXJ2, FRAS1, FSCN1, FXR1, FZD2, GALNT1, GAPVD1, GAS1, GCC2, GFPT1, GJA1, GPNMB, GPR19, GRB7, GREB1, GTF2IRD2, GTSE1, HBEGF, HES1, HEXIM1, HIPK3, HMGA2, HOXA9, HOXB1, HOXD13, HPCAL1, IFI30, IFITM1, IFRD1, IFRD2, IFT172, IL13RA1, IL2RA, IL6ST, IL9R, INPP4B, IQGAP3, IRAG2, KANSL3, KBTBD2, KCNK1, KHSRP, KIF22, KIF2C, KIF3C, KIF4B, KLHL41, LAG3, LAMC2, LBX1, LCOR, LEPROT, LIMD1, LIN7A, LOX, LRP10, LSR, MAD2L1, MAN2A2, MAP3K12, MAP4K5, MAPK14, MAPT, MASP2, MB, MCOLN1, MFAP3L, MFN1, MIA, MKRN1, MLLT11, MMP11, MN1, MPHOSPH10, MRAS, MRGBP, MRPL12, MRPL41, MS4A4A, MTERF1, MTHFD2, MYB, MYL6B, N4BP2L1, NAP1L1, NBL1, NCALD, NCK2, NCOA2, NEK2, NETO2, NINJ1, NMRK1, NMUR2, NR2E3, NUDT4, NUP50, OARD1, OBSL1, OCLN, OR10A4, OR10J1, OR2B6, OR51A4, OR9G1, ORC6, OSR1, PAK5, PAN2, PARVG, PC, PDE9A, PDHA1, PDK4, PDLIM1, PHLPP1, PHOSPHO2, PI4K2A, PI4K2B, PIK3C3, PIK3R1, PLD2, PLEK, PLIN4, PMP22, PMPCA, PMVK, PNO1, POP5, PPARG, PPM1E, PPP1R12B, PRAG1, PREB, PRF1, PRICKLE1, PRKAA2, PROM2, PRR11, PRR14L, PRRT2, PRUNE1, PSMC6, PSMD11, PTK2, PTK6, PTPRD, PXMP2, QSOX1, RAB38, RAB3GAP1, RAB8B, RAMP1, RBBP4, RBM14, RESP18, RFC4, RHBDD1, RHOF, RHOQ, RPH3AL, RPL6, RPL8, RPS6KA2, RRAS2, RRS1, RTN1, S100A14, S1PR1, SACS, SAPCD1, SAR1A, SCRIB, SDC2, SEL1L3, SERPINE1, SH3BGR, SHB, SHLD1, SIAE, SIPA1L2, SKIC3, SLC12A6, SLC15A2, SLC1A3, SLC24A5, SLC25A51, SLC26A11, SLC2A6, SLC3A2, SMC6, SOCS3, SORBS1, SPEG, SRSF3, SSTR2, ST13, STMN1, STX1B, STXBP3, SULF1, SV2A, TAF15, TAGLN, TAOK1, TAP2, TBC1D22B, TBC1D4, TCEAL9, TDRD12, TFAP2A, TFPT, TGFBR1, TIMP3, TMEM183A, TMEM217, TMEM238, TMEM8B, TNP1, TOM1L2, TP53, TRA2A, TRAPPC6A, TRIM52, TRIM59, TSPAN1, TTF2, TTI1, TTLL7, UBE2N, ULBP1, VAV2, VCAN, VDAC1, VDAC3, VEZT, VNN2, VPS45, WDR54, WNT11, WNT4, XPO1, YBX3, ZBED2, ZDHHC3, ZNF200, ZNF331, ZNF688, ZNF695

Column: 1476-4598-12-70-S6.xlsx-c2_all_v3_1_symbols_7ARACNE_FAe-Unnamed_259
Genes (380): ACACA, ACAT2, ACKR3, ACP1, ACSL5, ADM, AJUBA, ALDH5A1, ALDH6A1, ALDOA, ALDOC, ANKS6, APLP2, ARFGAP3, ARFRP1, ARHGEF6, ASS1, ATAD2B, ATP10A, ATPAF1, AURKA, B3GALNT1, BATF3, BCAT1, BHLHA15, BICC1, BKGD, BPNT2, BUB1, C11orf65, C1orf116, CACHD1, CALB2, CALD1, CAPN1, CAV2, CCDC28B, CCDC85A, CCM2L, CCN1, CCNF, CD48, CD53, CDADC1, CDC42, CDC42SE1, CDC45, CDON, CENPW, CES1, CETN1, CFD, CHCT1, CHRNB4, CILP2, CIRSR, CLYBL, COL6A3, COMMD4, CP, CPVL, CREB5, CSE1L, CTHRC1, CUBN, CXCL2, CYP1B1, DAP, DCBLD1, DCHS1, DDX49, DESI2, DHRS7B, DLAT, DLX3, DMD, DNAAF1, DNAJC13, DPP3, DUT, DYM, DYNLT2B, EEF1AKMT3, EEF1E1, EIF5, EMP3, ENPP4, EPG5, EPS15L1, ERCC1, ERG28, ESPL1, ETS1, ETV6, EVA1C, EVI5L, F13A1, FABP6, FAM32A, FBN2, FDPS, FETUB, FKBP3, FMNL3, FN1, FNBP1, FOSL2, FRG1, FRY, FSTL3, FUBP1, FZD10, GALNT11, GALNT3, GBP2, GFUS, GHITM, GNG11, GPC4, GPR137B, GRAMD2B, GRB2, GRHL1, GRM3, GSX1, GTF2B, H2BC5, HDGFL3, HELT, HERC5, HLA-DMB, HNRNPA1, HNRNPH1, HNRNPU, HOXA9, HPCA, IDI2, IFFO2, IFNL2, IGF2R, IGFBP3, IGFBP6, IL17D, INSIG1, INSIG2, INTS6L, ITM2A, JAG2, JCAD, JMJD6, JUND, KATNIP, KCND2, KCNK10, KCNN3, KCTD3, KDELR1, KPNB1, KRABD3, KSR1, LAMP3, LANCL1, LARP4, LEFTY2, LEPROTL1, LGI2, LPCAT2, LPCAT4, LRCH2, LRFN5, LSR, MAGED2, MANEAL, MANF, MBNL3, MCM7, MDFIC, MFAP5, MFHAS1, MFNG, MICAL2, MICU1, MIER1, MKRN1, MLLT11, MMRN2, MT2A, MTUS1, MX2, MYBL2, MYC, MYLK, NAMPT, NELFE, NFATC3, NFIB, NGDN, NHP2, NHSL3, NISCH, NKIRAS2, NLRC5, NONO, NOP56, NPHP1, NR2F1, NRSN1, NTF3, NUP155, NUSAP1, OCLN, OGFOD3, OGN, OLFM1, OR13J1, OR1J4, OR51A2, OR8B8, OSBP2, OTOP1, P4HA1, PAIP2B, PARK7, PAWR, PAXX, PCBD2, PCNX3, PDE1B, PDGFA, PDGFD, PDGFRA, PEG3, PEX12, PHLPP1, PIK3CA, PIK3R1, PIK3R2, PITX2, PLEKHA7, PLK2, PLP2, PLPP1, PMAIP1, POLE, PPIF, PPM1A, PPM1D, PPP1CA, PPP1R15A, PPP1R2, PRIM2, PRKCG, PROS1, PRPF8, PRSS3, PSD, PSD3, PSEN1, PSME2, PTMA, PUS3, PYY, QKI, QPCT, R3HDM1, RAB33A, RAB4B, RABEP1, RAD1, RALGAPB, RAP1GAP, RASA4, RBM5, RFC4, RFC5, RFX2, RHEB, RLIM, RNH1, RPL26L1, RPL7, RPP38, RPS6KA2, RPS6KA3, RRAS2, RTEL1, RUNX1, SACK1D, SETD2, SF3B3, SGK3, SH2B3, SH3BP5L, SIAH1, SIT1, SIX6, SLC11A1, SLC16A3, SLC17A7, SLC23A1, SLC35E2B, SLC37A4, SLC39A14, SLC44A2, SLC46A3, SMAD2, SNRPB, SNX4, SON, SOX2, SPG7, SPINT2, SPON2, SPTBN1, SQLE, SRRM1, SRSF1, SSBP1, SSTR3, STMN1, STX7, SUPT4H1, SYK, SYNGR1, TACC1, TAMALIN, TBC1D8, TBXA2R, TCEA1, TCEA2, TCIM, TFG, TGFBR2, TGIF1, THAP11, THG1L, TIMP3, TMEFF2, TMEM108, TMEM43, TNFRSF13B, TNFSF10, TOM1L1, TP53BP2, TPD52, TPPP3, TRAPPC1, TRIB1, TRIM7, TRPM6, TSLP, TTYH2, TUBA1A, TUBB3, TUFM, TYRO3, TYROBP, UBA52, UBE2D2, UBE2D3, UBE2L6, UBE2O, USO1, USP32, VDAC1, WNT5A, WNT9B, XPO5, ZBTB43, ZKSCAN3, ZNF133, ZNF148, ZNF202, ZNF277, ZNF395, ZNF532, ZNF655, ZNF770, ZSCAN18, ZSWIM6

Column: 1476-4598-12-70-S6.xlsx-c2_all_v3_1_symbols_7ARACNE_FAe-Unnamed_260
Genes (378): ABCF1, ABCG1, ACKR3, ACSM5, ADAM12, ADAM15, ADGRG1, ADGRL2, AKR1D1, ALDOC, ALMS1, ANAPC15, ANGPT4, ANKRD12, ANKRD46, ANP32A, ANXA11, ANXA3, AQP1, AQP7, ARHGAP31, ARHGAP39, ARHGDIB, ARHGEF6, ARL3, ARPC2, ATP10D, ATP11B, ATP2C2, ATP5IF1, ATP6V0E2, BACE2, BASP1, BCCIP, BCL6, BEGAIN, BIRC3, BOLL, BRCA1, BSG, BTG2, BUB1, C11orf96, CA3, CACNA1B, CALCR, CAMKK1, CAPN5, CASP9, CAT, CCDC85B, CCND1, CCND2, CCNG2, CD55, CD59, CD74, CDC6, CDC7, CELSR1, CEP350, CEP85L, CERS6, CHD9, CHEK1, CIMIP2B, CLCN7, CLDND2, CNMD, CNP, COL14A1, COL4A2, CPSF1, CREG1, CSDE1, CSNK1G2, CUX1, CXCL1, CXCL5, CXCL9, CYC1, CYP26B1, CYP4V2, DDIT3, DDX20, DDX5, DDX51, DENND2C, DHRS3, DHRS9, DLK1, DMRT3, DNAI1, DOC2A, DPYS, DRC8, DUSP23, DYNC1H1, E2F2, EIF3K, EIF3M, EIF4E2, EIF4EBP1, EIF5B, ELAVL2, ELF4, ELN, ELOB, EMC2, ENOSF1, EPCAM, EPS15, ERH, ERICH1, ETFA, ETFDH, EXOC1, F11R, FADS2, FAM171A1, FASLG, FAT1, FBP1, FBXO3, FBXW2, FKBP2, FOXN3, FYB2, GALR2, GET1, GJC1, GLT8D1, GPR176, GPX2, GRIA1, GSKIP, GSPT1, GSTM2, GSTO1, H2AJ, H2BC12, H3C14, H4C8, HADH, HADHB, HARS2, HASPIN, HBG2, HEMK1, HMCN2, HMGB2, HMGB3, HMMR, HNMT, HOXA10, HSD17B6, HSPA9, ICAM1, IDO1, IER3, IFNAR1, IGSF9, IKZF3, IL1R1, IL6, INA, INPP1, INSR, ITGAE, ITPR3, ITSN1, JAM2, KCTD12, KIF14, KITLG, KLF10, KLHL24, KNDC1, KNSTRN, KPNA2, KRABD4, KRCC1, L2HGDH, LAMA5, LARP4B, LAX1, LEPR, LPIN1, LRIG1, LRP3, LRP8, LTBP1, MAP3K7, MARCHF5, MARCKS, MBOAT2, MECOM, MIER3, MIS12, MRPL43, MTUS1, MYBL2, MYD88, MYL12B, NAP1L3, NATD1, NCAPG, NDP, NDUFA9, NDUFB6, NDUFB9, NDUFC1, NEDD4L, NFKB1, NGFR, NHERF1, NINJ1, NME3, NMRAL1, NMT1, NNMT, NOL8, NOLC1, NOPCHAP1, NOTCH4, NRIP3, NUCB2, OAF, OASL, OR10A3, OR2T2, OR8J3, OSGIN1, P2RX2, PARL, PATZ1, PDCD10, PDE3B, PDGFA, PDGFC, PDPN, PHB1, PHF10, PHKA2, PIK3CB, PIK3R1, PIP5K1C, PITHD1, PIWIL4, PLA2G4A, PLAAT3, PLCG1, PLGRKT, PLPP2, PNISR, POLD2, PPIF, PPIH, PPIL3, PPP1R1B, PPP2R2C, PRKCI, PRP4K, PRSS35, PSMC3IP, PSMD10, PSTPIP1, PTP4A3, PTPN6, RAB6C, RAB7B, RALGDS, RAP2C, RAPGEF1, RBPMS, RCAN1, RFLNB, RGS1, RGS13, RHBDD2, RNF19B, RO60, ROBO1, RORA, RPA1, RPL7A, RPS17, RPS25, RRAS, RXRA, SARAF, SCIN, SDC3, SEPTIN4, SERPING1, SFMBT2, SFRP1, SGCE, SGF29, SLA2, SLC12A6, SLC19A2, SLC1A2, SLC23A2, SLC24A5, SLC27A2, SLC27A4, SLC35E1, SLC39A2, SLC46A1, SLC46A3, SLC4A10, SLIT2, SMARCAD1, SMC4, SMYD2, SNTA1, SOCS2, SORCS1, SP100, SP3, SPP1, SRP54, SSTR4, SSX2IP, SULF2, SUN2, SUSD2, TAP1, TAPBP, TAS1R2, TCEAL1, TCEAL9, TCF19, TCF3, TCP11L2, THBS2, THYN1, TIAM2, TIMP2, TMED7, TMEM106C, TMEM158, TMEM53, TMX1, TNFAIP3, TNPO2, TOMM40, TOX2, TPD52L1, TPM1, TPST2, TRDMT1, TROAP, TRPM8, TSPAN1, TSPAN3, TSPYL4, TUBB, TUBB2B, TXNDC17, UCK2, UGCG, UPF3A, UQCR11, UQCRC1, VCL, VDAC1, VEGFA, VEZF1, VGLL4, YPEL1, ZBTB1, ZBTB25, ZMAT1, ZNF205, ZNF407, ZNF574

Column: 1476-4598-12-70-S6.xlsx-c2_all_v3_1_symbols_7ARACNE_FAe-Unnamed_261
Genes (378): ABCA9, ABCC9, ABHD1, ACACB, ACBD3, ACRV1, ACVR2A, ADAM8, ADAMTS20, ADGRA2, ADGRL2, ADGRV1, ADORA2B, AGR2, AK4, AMT, ANGPTL2, AP5M1, APOE, ARFGAP2, ARHGEF11, ARHGEF5, ARNT2, ASAH1, ATAD5, ATE1, ATIC, ATP1B1, ATP2B1, BANF1, BARX1, BAZ2B, BCAT2, BCCIP, BHLHE40, BIRC5, BLNK, BMP8A, BNIP2, BOLA1, BUB1, C1QBP, C1QL3, C21orf91, C6orf62, CAND2, CASP1, CAT, CAV2, CCDC88A, CCDC92, CCNT1, CD2AP, CD44, CD55, CD83, CDC42EP3, CDC6, CDH11, CDH19, CDK14, CDKN1B, CELSR2, CENPM, CENPU, CFD, CFLAR, CHD8, CHGA, CHGB, CHRNG, CKB, CLINT1, CNIH2, COA3, COMMD6, COX8A, CRIPT, CTSZ, CXCL8, CYP19A1, CYP24A1, CYP2E1, CYSLTR2, DAB2, DACH2, DCXR, DDOST, DDX3Y, DECR1, DEGS2, DHFR, DHODH, DMD, DNAJB5, DNPEP, DNTTIP2, DOK4, DYNC1H1, DYNLRB1, EBP, EHD2, EIF2B3, EIF3B, EIPR1, ELF4, ENPP1, ENPP2, ENPP6, ESRRG, ESS2, ESYT2, EXOSC9, F2R, FAF1, FAM114A1, FAR2, FEN1, FERMT2, FLI1, FMO5, FOXA1, FOXJ1, FSCN1, FUT2, GADD45A, GALK2, GCNT3, GDPD3, GJA10, GLG1, GLRX5, GLYR1, GM2A, GNAI3, GNPTG, GOLT1B, GPR176, GPX8, GRSF1, GSTM5, GTF3A, GULP1, H1-6, H3C10, HDGF, HECW2, HFE, HHEX, HLA-DRB1, HMGCR, HMMR, HNRNPLL, HNRNPUL1, HOMER3, HSPA13, HSPA4, HSPA6, HVCN1, IFNW1, IL1R1, IMPA1, INPP5F, INTS7, IQGAP1, IRF3, IRF9, JAGN1, KATNBL1, KCNC1, KCNC3, KCNK2, KCNN4, KLF4, KLK3, KPNA6, KRAS, KRCC1, KRT19, LAG3, LAMA2, LAS1L, LIMS1, LMCD1, LRRC15, LRRC3B, LRRC57, LY75, MAOA, MATCAP2, MB, MED21, MEIOB, MICALL2, MKRN2, MKX, MLLT11, MMP7, MPZL2, MRPL12, MRPL39, MSANTD3, MTHFD1, MUC5B, MVB12B, MX2, MYLK4, MYOM2, NCAPD2, NCMAP, NCOA2, NDRG4, NEDD1, NET1, NFIX, NKX3-1, NME3, NMT1, NQO2, NSUN5, NT5C2, NT5E, NUDT16, NUP85, ODC1, OLAH, OLFM4, OPN1MW, OR2M4, OR2T5, OR5B12, PAPPA, PCBP2, PCDHB10, PCDHB15, PCNX1, PDGFB, PDK1, PDK4, PDLIM7, PDRG1, PDZK1IP1, PEG3, PET117, PHF2, PIK3CB, PIK3CD, PKIA, PLCB4, PLCG2, PLD1, PLD3, PLP1, PLP2, PLXNC1, POPDC3, PPAN, PPIF, PPL, PPP2R1B, PRDM14, PSMA5, PSMD4, PTPRE, PTPRS, PTS, PYCARD, QNG1, RAB3B, RAB3IP, RAD23B, RALYL, RAPH1, RARG, RB1CC1, RBP7, RERG, RGL1, RGS2, RHOBTB3, RHOV, RNF135, RPA2, RPGR, RPL8, RPS6KA2, RPS6KB2, RXRA, S100A10, S100PBP, S1PR4, SAC3D1, SAT1, SCN4B, SDR39U1, SELENOP, SERAC1, SERTAD3, SH3BGRL3, SH3PXD2A, SKP2, SLC22A3, SLC24A3, SLC24A4, SLC25A11, SLC2A8, SLC38A1, SLPI, SMURF1, SNAP29, SNTB2, SOX12, SPIC, SPIRE2, SRD5A1, SRP72, SRPX2, SSTR5, STRAP, STRN3, SUGT1, SYK, SYNE3, TAP1, TBC1D13, TBC1D3B, TCF3, TENT5C, TFAP4, TFF2, TGFBRAP1, THADA, THBS1, THEMIS2, TIMM44, TK2, TMEM33, TNNC1, TOR1AIP2, TP53, TPK1, TPM1, TRPM6, TSC22D1, TSLP, TSNAX, TSPAN2, TSSK1B, TULP4, TXNDC9, TYMS, UBA1, UBA2, UGGT2, UMPS, UQCC3, USP49, USP9X, VASN, VDR, VEGFB, VEPH1, VRK1, VSIR, VTCN1, XAF1, YAP1, YWHAE, ZBED1, ZC3HAV1, ZDHHC2, ZMAT5, ZNF101, ZNF208, ZNF410, ZNF415, ZNF787, ZRANB3

Column: 1476-4598-12-70-S6.xlsx-c2_all_v3_1_symbols_7ARACNE_FAe-Unnamed_262
Genes (377): ABCA12, ABCC1, ABHD2, ABI2, ABL1, ACSL5, ACVR1B, ADAM8, ADAMTSL4, ADARB2, ADCY9, ADGRE2, AFF1, AFF4, AHSA1, AIRIM, ALDH6A1, ALOX12, ANGPTL4, ANLN, ANO5, APH1A, ARAP2, ARID5B, ARL4A, ARL4C, ARL9, ATMIN, ATP2C2, ATP6V0E1, B2M, B4GALT6, BACH1, BAX, BCAM, BCHE, BEX1, BNIP2, BPNT2, BRS3, BTBD3, BTG1, C5orf15, CA12, CALCRL, CAMK2D, CASP10, CCDC141, CCDC34, CCDC71, CCHCR1, CCL20, CCL22, CCNA2, CCNL1, CCR1, CD247, CDK5RAP2, CDKN2C, CDYL, CEBPD, CELF1, CFTR, CHCHD3, CHD7, CHRNA2, CKLF, CKS1B, CLCN4, CLK1, CNR1, COMMD3, COMMD6, COQ2, CROT, CS, CSTF2, CT55, CTIF, CTNNBL1, CTNND2, CTSA, CTSW, CXXC5, CYP24A1, CYP26A1, DCAF8, DCLK2, DEDD, DHFR, DHODH, DHRS7, DIAPH3, DISC1, DKK2, DLX4, DNASE1L3, DNTT, DPEP3, DUSP28, DUSP7, EBF4, EFNB2, EIF4E, EMD, ENTPD4, EPB41L5, EPS15L1, F13B, F5, FAS, FBP1, FBRS, FBXO17, FCER1G, FDX1, FGD4, FGF23, FIBIN, FIGNL1, FLOT1, FNBP1L, FTSJ3, FXR1, FYN, FZD7, G3BP1, GABBR2, GADD45G, GATA3, GATD3, GBA1, GEMIN2, GGCT, GHR, GLRB, GNG11, GNPDA1, GOLGA8A, GPR12, GPR17, GSDMC, GSDMD, GSPT2, GULP1, H1-2, H2AC7, HAGHL, HIF1A, HMGXB4, HMMR, HNRNPC, HNRNPR, HOXA5, HOXB6, HP, HPGD, HSPA2, IFI16, IFITM1, IFT46, IL12A, IPO4, ISOC2, ITGA11, ITPRID2, IVNS1ABP, JAG1, JPT1, KCNAB2, KDM6B, KIF13B, KIZ, KLHL14, KLKB1, KLRG2, KREMEN1, KRT5, KRT7, LAPTM4A, LCP2, LDHC, LDLR, LHFPL6, LIG1, LIMK2, LRP8, LTB4R, LY75, LYAR, MAB21L1, MAP3K19, MAP7D3, MAPK12, MAT2A, MBNL3, MCM8, MED22, MELK, MEOX2, MERTK, METTL1, MGST3, MICAL2, MMP8, MPZL1, MRPS15, MSMO1, MSX1, MTIF2, MTMR9, MYL11, MYO1F, MZF1, NDC80, NDRG1, NDUFB10, NECTIN2, NELFE, NFE2L3, NFYB, NGRN, NOP56, NPY, NSUN2, NTF4, NUP153, NUP155, NUP37, NUPR1, NUSAP1, OBSCN, OR11A1, OR2L13, OR2L2, OR56A3, OR5K2, OSBPL8, P2RY13, PCBD1, PDE4B, PDE6B, PDK4, PDXK, PFDN5, PGR, PGRMC1, PHF20L1, PHLPP1, PIK3CG, PLCL1, PLD4, PNISR, POLA1, POSTN, POU4F2, PPBP, PPFIA4, PPIA, PPL, PRKCD, PRKDC, PRPF3, PRRG2, PSMA2, PSMD7, PSME2, PTAFR, PUDP, PXYLP1, RAB11FIP5, RAC2, RAD51AP1, RBBP4, RBM5, REEP3, RFX2, RGMB, RGP1, RING1, RNFT2, RPA3, RPL9, RPRML, RRAS2, RRBP1, RTN1, SAMD11, SCCPDH, SCD, SCYL3, SEL1L, SERPINA3, SERPING1, SFPQ, SH3KBP1, SKOR1, SLC12A2, SLC12A5, SLC25A23, SLC26A2, SLC35B1, SLC44A2, SLC44A4, SLC7A5, SLPI, SMG7, SNAI3, SNED1, SNRPB, SOCS1, SOCS6, SORCS1, SPINT2, SPOCK2, SPRN, SRPK3, SS18, SSBP2, ST18, ST3GAL1, STEAP3, STMN1, SV2B, TACC3, TAF10, TAF4, TAOK3, TBK1, TCEA1, TCF12, TFRC, TGFB2, TIGAR, TLL1, TM6SF1, TMED5, TMEM14A, TMEM254, TMEM45A, TMSB15B, TMUB2, TNS3, TOB2, TP53INP2, TPP2, TRIM11, TRIR, TROAP, TRPM6, TSC22D1, TSTD2, TTC1, TTF1, TWF1, TYMP, UCN, ULK1, UMPS, UNC13D, VAMP8, VAPA, VAV2, VEGFA, VPS37B, VSTM4, WDHD1, WDR20, WDR89, WWP2, XRCC4, YIPF6, YRDC, ZFHX3, ZFP82, ZNF165, ZNF213

Column: 1476-4598-12-70-S6.xlsx-c2_all_v3_1_symbols_7ARACNE_FAe-Unnamed_263
Genes (364): ACAT2, ACE, ACTB, ADAM10, ADCY1, ADGRF4, ADH6, ALG3, ALG9, ALOX5, AMD1, AMFR, ANK2, ANKZF1, ANO3, AP3S1, APLP1, APOBEC3B, AQP9, ARHGAP10, ARK2C, ARMC8, ARNT2, ARRB2, ASRGL1, ATP11B, ATP2A2, ATP6V0C, ATP6V1C1, AZU1, B3GALNT1, B4GALT6, BIVM, BLM, BTG2, C6orf89, CALR, CASP8, CASQ2, CBFB, CBX3, CCDC17, CCDC186, CCNB2, CD274, CD47, CD52, CDK17, CDK19, CELF2, CENPO, CEP164, CEP72, CEP97, CFH, CGNL1, CGREF1, CH25H, CHPT1, CILK1, CIRBP, CLIC4, CLIP2, CMAS, CMPK1, CNN2, COX7A2, COX7C, CPM, CPT1A, CRB3, CRHR1, CRYZ, CRYZL1, CTTN, CWF19L1, CYB5R1, CYP2C9, CYP2J2, DAAM1, DCUN1D4, DDX23, DDX3Y, DGKB, DHRS1, DHRS12, DHRS7, DNAH9, DNAJB4, DNASE1L3, DNMBP, DNMT3L, DPEP2, DPP9, DRC8, DSCAM, DTNB, DUSP6, DVL3, EIF4A2, EMG1, EN2, ENDOU, EPN1, EPRS1, ERICH1, ERLN, FABP5, FADS2, FANCC, FCGR2A, FGA, FIBP, FMNL2, FNBP1, FOSB, FUBP1, FZD5, G6PC2, GALR3, GCH1, GDE1, GDI2, GEMIN2, GLMN, GMDS, GOLT1B, GPR85, GPX7, GSR, GSTP1, H1-5, H2BC26, HCAR2, HDIP1, HELQ, HEXIM1, HLA-DQA1, HLA-DQA2, HLA-DRB1, HNRNPD, HOXA10, HOXC13, HS3ST1, HSD17B7, HSD3B7, HSPA1B, HSPA2, HSPA5, HSPH1, ICAM1, ICE1, IFITM3, IKBKG, IL13RA1, IQCH, IRF1, IRF9, IRS2, IRX3, ISG15, ITGA9, ITPKB, KAT7, KCNMA1, KDM7A, KMT2A, KRT81, KRTAP13-1, KYNU, LARP4B, LGR6, LIPG, LPAR6, LSM7, MAF1, MAGEC1, MAP2, MAP2K3, MAP3K20, MAP4K4, MARCKSL1, MARVELD2, MATN2, MCM3, MDP1, METTL27, MFAP1, MFSD6, MKKS, MKNK2, MMP1, MOB1A, MOXD1, MPP3, MRGPRF, MRPL9, MSH6, MSMO1, MSRA, MT1A, MT1B, MTHFD1, MTMR1, MTMR9, MTURN, MYBPC3, MYC, MYG1, NCKIPSD, NECAB1, NECAP2, NET1, NFAT5, NFIX, NIFK, NINJ1, NLRP3, NME3, NNMT, NQO2, NR1D2, NR1H4, NR3C1, NR4A1, NRP1, NUF2, OASL, OGA, OR10H3, OR2A42, OR2K2, OR56A5, OSBPL9, OSER1, PAMR1, PAPLN, PARG, PARP3, PCDH8, PCTP, PDE3B, PDPK1, PEMT, PHB1, PHF8, PIGM, PIGN, PIK3R1, PKN2, PLAGL1, PLEKHG3, PNKD, POLE2, POLE3, PPP1R14C, PPP2R5B, PRDM6, PRMT3, PRRX1, PRSS37, PSD3, PSIP1, PSMB5, PSMD2, PTCH1, PTPRG, QSER1, RADIL, RALA, RAP1GAP2, RAPGEF3, RBL1, RBM8A, RBP1, RCBTB2, RECK, REG3A, RFXANK, RNF185, RPL10, RPL28, RPL35A, RPS27, RPS4X, RRAS2, RTN4RL2, RUNX1, RYK, SACS, SAE1, SATB2, SCARA3, SCN1B, SCTR, SELENOH, SERTAD2, SGCG, SGPP2, SHISA9, SHOX2, SKP1, SLC10A3, SLC25A39, SLC35F4, SLC5A3, SMN1, SMYD3, SNRPF, SOD2, SOX17, SP5, SPACA7, SPCS1, SPINT1, SSBP2, SSR2, ST6GAL1, STX16, SZRD1, TAF11, TAF7L, TFRC, TGIF2, THTPA, TK1, TMC6, TMEM14A, TMEM45A, TMPO, TNFRSF10D, TNNT2, TOP2B, TRERF1, TREX1, TRIM10, TRIM38, TRIM65, TRIQK, TSLP, TTL, TUBA4A, TUBB2A, TXNDC12, UBE2R2, UPF3A, URM1, USP42, USP45, VMA12, WDFY3, WDR18, WDR75, WNT5B, WSB1, WWC3, XCL2, XPO1, ZBTB16, ZBTB43, ZBTB48, ZNF214, ZNF281, ZNF644
